Source: Rummagene, which extracts columns of genes from supplementary tables. Genes are given as human symbols even where the study used another organism, and not in the table's order.

Genes (10): SETD2, SIRT3, HK2, HPRT1, PDK4, SOD2, SOD1, IL1B, PFKFB3, LDHA
Column: OMCL2019-9710352.nxml--Gene
Caption: low fatty acid degradation are often associated with a cardioprotective metabolic profile [34, 35]. **Table 6**  Glycolytic enzyme mRNA expressions in the myocardiumHK2PFK2PKmLDHMLDHHPDK4

Paper: PMC6732625
